Source: Rummagene, which extracts columns of genes from supplementary tables. Genes are given as human symbols even where the study used another organism, and not in the table's order.

Genes (5): CCL2 CSF1 CCL5 IL6 CXCL12
Column: curroncol-32-00016.nxml-Table_1-Cytokine

Paper: PMC11763554
